Paper: PMC3603686
Gene lists read by software from the paper's tables and supplementary files (Rummagene). Names were converted to human gene symbols, whatever the organism studied; row order is not kept.

Column: v1.xml-Table_2-Gene
Genes (15): ADH1B, ADH1C, ADH4, ALDH1A1, CNR1, COMT, GABRA2, GABRA6, GABRB2, GABRG1, GAL, HNMT, HTR1B, OPRM1, SNCA
